Gene lists read by software from the paper's tables and supplementary files (Rummagene). Names were converted to human gene symbols, whatever the organism studied; row order is not kept.

Genes (38): ABCC8, ATP2A2, BSG, CD63, CHGA, COX4I1, CST3, EEF1A1, EGR1, EIF1, FOSB, HINT1, JUND, LUC7L2, MLXIPL, MT-ATP6, MT-CO1, MT-CO2, MT-CO3, MT-ND1, MT-ND3, MT-ND4, NKTR, PCLO, RACK1, RBP4, RGS9, RPL10, RPL11, RPL13, RPL15, RPL17, RPL24, RPL27A, RPL3, RPL31, RPL32, RPL34
Column: 125_2024_6301_MOESM1_ESM.pdf-2-Primerid

Genes (30): RPL35A, RPL37A, RPL41, RPL5, RPL6, RPS11, RPS12, RPS13, RPS14, RPS20, RPS21, RPS23, RPS26, RPS27A, RPS28, RPS29, RPS6, RPS7, RPS8, RPS9, RPSA, SCG5, SEZ6L, SLC30A8, SNAP25, SORBS2, SPINT2, SSR4, SST, TPT1
Column: 125_2024_6301_MOESM1_ESM.pdf-2-Primerid_1

Genes (11): CTSB, GNA12, IFNGR1, LYN, PIK3R1, PLXDC2, PRKACB, PTPRE, SYK, TAOK3, TBXAS1
Column: 125_2024_6301_MOESM1_ESM.pdf-4-CD86

Paper: PMC11663180
